Paper: PMC10158005
Source: Rummagene, which extracts columns of genes from supplementary tables. Genes are given as human symbols even where the study used another organism, and not in the table's order.

Column: 12920_2023_1515_MOESM5_ESM.xlsx-TCGA-Supplementary_Table_S4_Differential_genes_between_HRisk_and_LRisk_in_TCGA
Caption: reprogramming, through GO analysis of the differential genes between HRisk and LRisk (Additional file **5**)  Additional file 5: Differential genes between HRisk and LRisk in GEO
Genes (756): COMP, FGF2, TMEM119, ECRG4, CTSF, RBMS3, DZIP1, DNAJB5, C11orf96, SGCA, GEM, CILP, MYOCD, UCHL1, APBB1IP, CXCL13, FGL2, ENOX1, APBB1, FRZB, CXCL12, SCRG1, LDOC1, RASGRP2, ADGRL2, MFAP5, WIPF1, ASB2, SYNM, NNMT, RGMA, WWTR1, WASF3, DES, MAP1B, FLNA, CD22, METTL24, CD93, DPYSL3, SRGN, APOE, COL8A1, LMOD1, MXRA7, CD79B, FGF7, BEX2, PTGS1, ADGRD1, MSN, COL14A1, GPR34, IGLL5, CHRDL2, LSAMP, RSPO3, MRGPRF, NGFR, CADM3, KIT, CD1C, CLU, CCDC80, PHGR1, TPSB2, CRACR2B, RNF150, CAV1, ITGA7, ECM2, MEF2C, C3, CYP7B1, TNC, SSC5D, GPR183, P2RY14, GIMAP6, LRRC32, TMTC1, DKK1, DENND5A, CLDN3, KCNJ8, ZCCHC24, MCAM, GSPT2, EFHD1, ANGPTL1, GZMK, FABP4, C16orf54, TFF3, ADAM33, F2R, KLHL5, CD37, CD40, AKAP12, SCARF2, ABCA8, KCNMB1, PLPP1, STAB1, AEBP1, ITGAL, OLFML2B, SLC19A3, LBH, WDFY4, JCHAIN, CCL22, C1R, SERPINE1, SNRPN, FGF10, PCSK9, CDH1, MACROH2A2, JPH2, NPR1, MAP4K1, CXCR4, SLIT2, ADAMTS8, PLN, PTPRM, CCL21, HCLS1, OGN, IL10RA, SNORC, SASH3, CD48, NR4A3, FNDC1, PDE4B, PDE1A, CTSK, RECK, TSHZ3, EVC, HOXA10, PTPRC, GAMT, ATP2C2, SCIMP, LOC102724971, CAVIN2, MAP7D3, BNC2, PLXDC2, PDZK1IP1, RBP5, THBD, PPP1R1B, RERG, ARHGAP31, CCL13, SRPX, SFRP2, PRIMA1, FBLN1, GPC6, SCNN1A, CLIP3, ITPR1, FDCSP, LAYN, ATP1B2, DMD, P2RY8, RCSD1, AKR1B1, NIBAN1, IKZF1, HEG1, MATN3, AGR3, SCARA3, CLIC2, TCEAL7, ADH1B, CYYR1, FHL1, ZBTB16, EFEMP1, PLIN4, MAMDC2, GPNMB, HEYL, TMEM47, TPST1, CPE, CYBB, FAM124A, LRRN4CL, DAAM2, CLRN3, SLCO2A1, CACNA2D1, EMCN, LCN2, RBPMS2, CLDN5, CH25H, LDB3, PCDHGC3, PLEKHO1, SIX2, PYGL, TAGLN, FUT3, LTF, GPX3, SYNE1, POF1B, MUC13, RGS2, GLIPR1, CLMP, VTN, IGFBP7, ACTG2, NTN1, ELMO1, BMP6, TUBA1A, TPSAB1, CD36, FCRLA, GPBAR1, VCAM1, CDH17, KCNMA1, PDGFRB, MAOB, MS4A4A, RASSF8, FERMT2, PTGER1, ANPEP, MYO5A, SLC44A4, ARHGEF6, FBXL7, AOC3, ARMCX1, MFAP4, CCL11, CD4, LGI2, FILIP1L, ACTA2, GLI3, ANK2, TWIST2, SERPING1, FXYD6, RGS5, ARL4D, RIPOR2, TSPAN2, PIK3CG, CYBRD1, CCL2, S100A14, ADA2, AGT, MSRB3, VIM, EHD2, TSC22D3, MOXD1, EFEMP2, CPXM2, PPP1R16B, MAN1C1, GPC3, DOCK2, PDLIM4, CD163, COLEC12, MS4A1, PDGFD, FBN1, PRKAR2B, C14orf132, DDR2, TUB, ENPP2, MGP, COL3A1, SULT2B1, PCP4L1, HAND2, TIPE3, MDFIC, GAS1, COPZ2, SERPINB5, GJC1, CLIP4, IL33, CAPN6, KCNE4, SGCE, S1PR3, CRLF1, C16orf89, FILIP1, TMOD1, EVI2A, FCER1A, CRYAB, KCNA3, RAMP3, EDNRA, LTBP1, SORBS1, SLC9A9, THBS1, FPR3, SSPN, TACR2, ITIH5, SMOC2, NR2F1, VPREB3, KCNQ1, MEOX2, LTBP2, HMCN1, CFL2, LAMA4, CHRDL1, FOXF1, IKZF3, BMERB1, PRICKLE1, FAM3D, COL8A2, FLNC, TUBB6, A4GNT, CDO1, PALM, BOC, GNG2, APLNR, CDX1, SGCD, TEK, C5AR1, PDGFRA, PRUNE2, CLIC4, TGFB1I1, ITGBL1, FBLN5, PDE2A, RHOJ, SYNC, CD209, MEOX1, GFRA1, GFPT2, CRISPLD1, ERG, PDK4, DTX3, CD27, CTSG, GJA1, LPAR1, RTL8B, SMAD9, PHYHD1, PRICKLE2, SMIM10, LINGO3, CHST11, CPED1, CNR1, RAPGEFL1, PDE3A, RAB31, PPP1R3C, ANTXR1, RAMP2, NFASC, CNN1, GIMAP4, FABP3, RAB34, GPRC5B, CDC42EP3, TSPAN11, CYRIA, LCP1, NRP2, SFRP1, PODN, EPHA3, ZEB1, CASQ2, QKI, DLC1, ZNF853, MMRN2, PI16, HOXA11, SLC7A2, SLC6A14, FMO2, FGFBP1, MYO7B, STMN2, TSPYL5, ITM2A, PLA2G2D, CYP2U1, SERPINE2, MCC, C9orf152, P2RY10, APOD, SELL, ADCY5, DEGS2, AXL, ITGA9, C8orf88, IGFBP4, FZD7, CLEC10A, OMD, HLA-DQA1, AKR7A3, JAM3, TCEAL2, ABI3BP, FAM180A, C1orf162, POU2F2, MROH6, FMOD, FAT4, FN1, FSTL1, MXRA8, ZSCAN18, VSIG4, OLFML3, ANGPTL2, SPON1, EML1, CFH, CNRIP1, GGT5, SLAMF6, F13A1, HLA-DOA, PECAM1, ATP8B2, GREM1, GGT6, SYDE1, SETBP1, MYLK, RBP7, IL7R, CCR4, NEXN, HDGFL3, RTL5, CD53, RGL1, BASP1, GNAO1, SESN3, NID1, OSMR, PDZD4, KRT19, TSPAN18, GHR, ITGA5, OLFML1, LAMA2, ATP10B, PIK3CD, SPOCK1, VIP, DCN, HGF, SOD3, EMP3, NRROS, STON1, ENTPD2, CSF1R, ADAMTSL3, EMILIN1, CBX6, TMEM273, PEG10, LAPTM5, CPA3, DACT3, GREM2, PIK3R5, PDLIM3, AOAH, ASCL2, FLI1, CCDC69, S100P, PTCH2, CD52, GNB4, FOLR2, C4A, VCAN, CPXM1, MILR1, EPB41L3, VSTM4, TAGAP, CD38, C3orf70, HOXA13, EDNRB, TUSC3, GPA33, S100B, EBF1, BCHE, TTYH2, SULT1C4, AKT3, RBMS1, ALDH1A3, CHST3, SPARCL1, EVL, SHISA3, ASPN, PTGIS, EBI3, TNS1, PLXNC1, GUCY1A1, PRSS3, NCKAP1L, ACKR1, GNG11, AOX1, IGFBP6, COL6A2, SHISAL1, FCMR, TIMP3, MLXIPL, PNMA8A, SPART, GPX7, FOXF2, RASSF2, ATP1A2, SLC24A3, THBS2, PCDH7, C1S, BTK, LRRC26, HSPB6, TSPAN1, PGM5, JAM2, SLC16A7, TRIM29, GTSF1, SYT11, MMRN1, DNAAF9, MMP2, MYH11, ADH4, SERPINF1, PRELP, DPT, RCAN2, CAP2, MYL9, NLGN4X, PPP1R14A, SELP, PCSK1N, TIMP2, SYNPO2, MEDAG, FRMD6, CDK14, MN1, CAVIN1, GYPC, INMT, SNCG, BEX3, TCF4, SCARA5, FBLN2, EFS, NR3C1, LIFR, FEZ1, CCL19, ABCC9, SLIT3, MAP1A, RNASE6, HSD11B1, NEGR1, PTGDS, HSPB7, MS4A7, CNTNAP1, NHSL2, SFRP4, GXYLT2, PCDHB5, CDH11, CARTPT, FBXO17, MYB, TMEM88, CD79A, TMEM100, CNTN1, COL15A1, C7, RAI2, SFN, SV2A, VWF, ADAMTS1, PDE7B, CYP1B1, C3AR1, GLT8D2, CHRD, SMPD3, FAM107A, PRKCB, ENTPD8, PDZRN3, ELN, HIF3A, CALD1, POPDC1, GLIS2, MPEG1, MAGEH1, CD69, PPP1R1A, BEX4, PTGFR, SALL2, IGFBP5, ZNF521, CELF2, LUM, TNXB, CEACAM5, POPDC2, PDGFRL, LHFPL6, SELENOP, ARMCX2, CYS1, CCN1, BHMT2, NDN, CA9, GAPT, CR2, ASS1, ROR2, TTC28, RGS1, HSPB8, IGF1, LY86, MPDZ, CD8A, CRISPLD2, IRAG1, PLTP, ADGRA2, NCOR2, FIBIN, PYGO1, CAND2, ISM1, SVEP1, AMOTL1, EVI2B, LARP6, APOA1, ISLR, GASK1A, GIMAP7, RFTN1, MUC5B, MUC17, CCR7, FNBP1, ARHGEF25, PHLDB2, IL1R1, THBS4, ITGA8, MS4A6A, CSF2RB, A2M, EPS8L3, GIMAP8, TFPI2, EFNA3, BICC1, GUCY1B1, PAPLN, FGFR1, LIX1L, SMO, PTPN13, S1PR1, PTN, LIMS2, BARX1, KIRREL1, MRC1, TCL1A, ZEB2, GGTA1, TMEM45B, SLC22A17, MYH10, GFRA3, TCF7L1, AGR2, RASL12, PRRX1, CCDC8

Column: 12920_2023_1515_MOESM5_ESM.xlsx-GEO-Supplementary_Table_S4_Differential_genes_between_HRisk_and_LRisk_in_GEO
Caption: reprogramming, through GO analysis of the differential genes between HRisk and LRisk (Additional file **5**)  Additional file 5: Differential genes between HRisk and LRisk in GEO
Genes (1222): SLC25A46, ADH1C, MTDH, GPX3, TMEM45B, MORF4L1, ZNF227, TMEM100, LMCD1, SELENOF, PAK2, PLSCR4, ACKR1, MAOB, VAV1, AURKA, PGM5, AXL, CD79B, TRIM22, HIF1A, CLIC2, GPX8, HCLS1, DYNLRB1, SLAMF7, CDV3, PJA2, RAB32, KCNS3, CCL3L3, FYB1, POPDC2, HDGFL3, CH25H, TLCD5, MEOX2, SEPHS2, SARS1, F13A1, CDT1, ZBTB4, ZNF415, VIP, TMEM106B, ACOX2, PDZRN3, ACSL4, WSB1, MEX3C, PINK1, VPREB3, DPYSL4, RFTN1, UBE4B, ANGPTL2, ARHGAP15, HOXB2, MSANTD3, JCHAIN, FLRT2, RBM34, IGFBP5, RAB34, SEC62, AOAH, SCNN1A, SCOC, TPM2, CPE, RASGRP1, DNAAF2, TCEAL2, GUCY1A1, CFI, NID2, CD2, NOXA1, RARB, PSMD6, TSHZ2, NME7, PTGDS, DR1, MTUS1, CBX6, TNFRSF17, ESCO1, CCN1, CSGALNACT1, RHOQ, NDUFS4, MIF4GD, MOXD1, LGALS2, TBL1XR1, FBLN5, PTAFR, NOP58, RSPO3, ITGAE, DHCR7, SLC35A5, LIMS2, SMARCA1, CCR7, GIMAP8, OAT, ADAMDEC1, PTPN12, AGMAT, LSM6, CXCR6, MAFB, MS4A2, TBC1D9, ST3GAL6, PPM1D, PECAM1, SEPTIN11, C3AR1, LDHB, CNN1, ANKRD36B, E2F2, SETBP1, CTSE, CRYAB, CSF1R, STARD8, GNB4, SLC16A14, AKTIP, MCTS1, AQP1, HABP2, RAB27A, CUL5, ALOX5AP, EVI2B, SLIT2, GKN1, WNT5A, SVEP1, JAZF1, CHRDL2, LIPA, FOXF2, SCPEP1, TMED1, FGD5, FERMT2, PCSK1N, SLC26A3, RAP2C, ACTC1, PPP1R12C, LAMA4, AZI2, PAPPA, CLEC3B, DYNLT3, GBP5, RPS3A, SERINC1, NDNF, PHGR1, CD27, FYN, LGMN, SLFN11, ABCA1, ELOVL5, FBXO8, YIPF4, TDO2, RILPL1, CBLIF, PIK3C3, LAX1, PTPRM, SLX4IP, PLEKHO1, EHD2, CCDC3, SGK1, BHMT2, ARMCX2, GAB3, RHOB, FMOD, RB1CC1, MFSD1, MS4A7, TPST1, TMEM163, TCP1, ANGPTL1, GYG1, CTSG, DNASE1L3, CSRP2, VPS25, SNAP25, PALLD, FLI1, KCNIP3, MAGEH1, LYZ, MAP3K1, TCL1A, FXYD6, RPLP1, MMP7, H1-2, CD48, ZNF559, DPYD, KLHL2, C1QC, TYRP1, FBXL2, IER3IP1, LRRK2, SERPINA5, RAB9B, GLIPR2, PRKCH, EBF1, TFF3, WLS, MEF2C, CLIP3, GSTT1, CST7, BCL2L2, STAT4, CCL19, RGL1, MAST4, SMCO4, KLHDC2, RARRES2, C1orf162, AKR1B10, CNIH4, PTGIS, RGS18, SYNJ1, CD1D, SMIM26, CYP1B1, DOCK2, MYRIP, PIK3CG, ANXA10, TNC, GPSM2, CPVL, RAMP3, FEZ1, PDK4, FCRLA, MYH11, MINPP1, DISP1, IL18R1, ECRG4, PKN2, PIP4P2, SUSD3, CD3D, CHMP5, MRPL38, MS4A6A, SERP1, LDB2, CMPK1, P2RY8, PALM, STX11, IGIP, AGFG1, LCN2, HIPK2, CRTAP, S100A8, TRIM15, GPR68, BNC2, LAMC1, FOXC1, ZEB1, TOGARAM1, RSU1, PRKD1, HSPA12B, FCGR2B, PIGM, TXNDC5, CXCL11, CAMK2N1, RPL13A, TXNL1, TM6SF1, MPP1, MEIS1, ZNHIT3, CXCL12, FUNDC1, CDH11, ENTPD1, BEX2, CR2, HTR2B, UBE2E2, GHR, CDK12, BLVRA, FCER1A, KLRB1, COL4A2, FAM107A, SNCAIP, ATP5PB, PLCL2, TRIR, EVA1C, PPP1R1A, DECR1, CTSC, NME5, LDLRAD4, TSPYL5, CSF2RA, RBPMS2, EMP3, RAB3C, GPC4, RSAD2, TEK, GREM1, POU2AF1, POC1B, ATP10B, DOCK8, TACR2, DOCK11, TIMP3, IGFBP7, TUB, TEX30, AADAC, PDE7B, PAQR4, SERPINA3, TREM2, UGDH, CD38, EGR2, TAF13, PPP1R21, MGA, ZNF776, SPART, SLC40A1, EDEM1, MLF1, AAMDC, SSPN, CASP4, GPR183, THBS1, WASF3, PSMC5, PTGS2, SLC25A20, LARP6, RAB21, TCEA2, SFRP1, PLAC9, AFF4, PI16, CPS1, EIF1B, RGMA, SCG5, BTN3A2, FLNC, RPL23, POGLUT2, RAP2A, RGS4, CCDC90B, MAN1A1, PGA3, MAP4K1, EVL, GNA13, C2orf76, CD69, HSD17B11, RPRM, MKX, UBE2E1, LTF, MSRB3, ITGBL1, PI15, UBLCP1, SCTR, CYTIP, FNDC5, CXCR4, KIF1A, RAI2, SAP30, MRGPRF, LY86, PRF1, EBI3, RNASE6, CLEC4A, MTREX, CFD, ATP8B2, UCHL1, ULK2, STRAP, CXCL13, NEK1, KLF9, BASP1, CDCA7, ADH1B, ANKRD35, CCL21, TAF7, MAN1C1, GHRL, NLGN1, PRKCA, COL3A1, SELL, TMEM263, TAB2, IFNL3, HSPB6, SHISAL1, MAN2B2, ZSCAN18, CHN1, SELENOM, RPS23, DEMA1, NREP, FGFR1OP2, MAMDC2, LPXN, CNPY2, DIXDC1, CGGBP1, EMCN, ITGA9, BMERB1, SHISA3, CYBRD1, IL2RB, DPT, GZMA, ABCC4, SNORC, ISCU, IGFBP4, PPP1CB, PFDN4, PVRIG, PNOC, CD40, NFE2L2, ALB, LZTS3, TPSAB1, BTN3A3, TSPAN2, SRPX, WAS, SLC38A1, SRGN, RASEF, OVOL2, PRNP, NEXN, MMD, YPEL5, IL33, SFN, FCHO2, FOXF1, UBQLN2, GMFG, MYO5A, NMI, IGFBP3, KL, IL1R1, FAM241A, ITGA8, STOX2, TMEM14B, SNCA, TSPAN7, PRRX1, F12, CORO1A, ST6GALNAC5, PRDM8, NNMT, ZNF331, LAPTM5, CHST15, SNX10, CYFIP2, DIPK2A, NXT2, CCL5, ST13, CD247, ENPP2, TMT1A, ZNF217, TRPC1, CTSH, ATG14, EFEMP1, SIRT2, FHL1, SDC2, TIMP2, CPXM2, PPP1R12A, ACKR3, LITAF, FLNA, HACD1, LY96, SPARCL1, LYL1, NIN, CPQ, BTK, RNF130, EID2B, SHOC2, LYPD6B, SPTBN1, ELF3, FAM133B, PHPT1, MAFA, CCL2, EPHA3, GNG7, PODN, SEC24D, OLFM1, C1QA, TGFBR2, FMO3, GJA4, PPT1, CFH, VMA12, SMYD1, ACOT1, KIFC1, KLHL6, ARHGAP31, LUM, LST1, TCF4, GOLGB1, HECA, ROCK2, SPARC, HAT1, ITPRIPL2, FOXA3, CBX1, LRP10, IFI16, LAMA2, CLCA1, STX8, NIPAL1, S1PR3, CYP2U1, CREBRF, CACNB2, SNX2, PLA2G4C, GPC3, GADD45B, SDHD, ADAMTSL3, EIF2AK3, HBB, DENND6A, COL4A5, GBP1, SOAT1, SMOC2, ITM2A, ARHGAP10, CENPF, PIM2, HERPUD1, FABP3, TMEM119, NAP1L1, CD1C, RTN1, SELENOP, HHEX, PLA1A, SALL2, NDUFAB1, THEMIS, A2M, PTGR1, VAMP5, CD19, IFIT1, CCDC178, ITGAM, FRZB, GC, MYOT, C1R, TMOD1, ZNF366, ARL6IP5, GCA, NMU, HSPB2, NFIL3, RPL14, MTPAP, ZNF521, FOLR2, CLK4, PTGER4, ZCCHC24, PYHIN1, PCTP, CCDC80, TSC22D1, THBS3, RNF145, CUEDC2, PLP1, FRMD4A, CLDN11, ATP8B4, IQGAP2, SMARCA5, PLAT, RASSF2, FBLN1, OSBPL8, UFSP2, PDGFD, TMX3, SLA, RSRC2, APOA4, SMNDC1, ASGR1, CLEC2B, CAVIN2, TSHZ3, PGA5, LXN, GPNMB, LGALS1, PTPN13, MRPL19, TNFRSF1B, DUSP3, ADAM7, PODXL2, GIMAP1, BARX1, ALCAM, EDNRA, SAPCD2, PFDN5, GPR34, CNIH1, CYBB, TNFAIP6, MLH1, HLF, NDUFB10, G3BP2, GYPC, LMOD1, TMEM176B, HNRNPLL, UBE2Q2, MSMB, SCRG1, KLHL42, AIF1, BEX3, PREPL, EIF1AY, ARMCX1, GIMAP2, CALCRL, TRMT112, AVEN, NAA50, ZDHHC2, ABCF1, ZNF385B, XRCC5, ITGAV, FBXL5, RDX, ABCA8, DHRS3, SIRPA, ITM2C, RTL8C, ANTXR2, GAPT, PRKCB, TNS2, CAP2, TLR7, SPIRE2, YWHAG, PNCK, NIBAN1, ABI3BP, POLG2, PDLIM3, POLR2G, SAR1A, RTL6, FPR3, NRP1, F2R, MRPS28, SH2D1A, CLDN5, DCN, PHAX, N4BP2L1, DPYSL3, HTRA2, SNX7, MGP, RRBP1, BANK1, OMD, PDGFRL, HDHD2, FILIP1L, PTPRCAP, ST8SIA1, STAG2, COL14A1, CD74, AKR1B1, ENG, SIK3, RAB8B, ZIC2, GASK1B, NUPR1, CD79A, RHOA, HERPUD2, ANGPT1, PLTP, PDZRN4, ELL2, H3-5, GNG11, POSTN, ATXN1, HEG1, HECTD2, PCDH7, C1S, FCMR, CTSF, RTRAF, COLEC12, BEND5, C7, SGCE, NCF1, RBP1, IL7R, DAAM2, CAMK1G, GZMH, STOM, CCDC69, FKBP5, GLIPR1, PTGER1, SRPX2, MTR, FSTL1, ZPR1, SCARA5, CD151, LRMDA, EEIG2, LAMP3, TLL1, GPSM3, C6orf120, SLC38A2, HOXD1, MAPK10, UBXN8, UGCG, SFRP2, INTS8, NBPF9, GLRX, S1PR1, ADRB2, ENTREP1, CCN2, PYGL, BCHE, LAP3, MRPS23, IRAG2, LRIG1, MIB1, MYH10, SCARA3, APLNR, RPL31, TIPE3, MZB1, LMBRD1, RBBP7, MFAP5, ELOVL4, LMO2, VAMP2, FCER1G, RUNDC3B, CTHRC1, DLD, RBMS1, DACT3, IMMT, CYYR1, DIO2, C1QTNF3, FNDC3A, STAP1, BMPR2, LHFPL6, HPGD, GRTP1, PLCG1, FDCSP, NACA, TUBB6, C11orf96, PDGFRA, ECSCR, PLXDC2, L3MBTL3, CPED1, HPF1, GSDME, CD33, PHIP, JKAMP, ROR1, B4GALT4, CD52, ARHGAP30, LUC7L3, CTSO, TOX4, GKN2, FCN1, COX14, SEC11C, HADHB, MFNG, HSPB3, KLHL5, MRPL15, NPY, C1orf54, PPP1R3C, GSTA2, MFAP4, NAALADL1, FZD7, GZMK, CCL11, TLR10, NAP1L3, SLC28A2, SPIB, LAYN, CILP, VGLL3, ATP6AP2, ANXA1, NDN, AOX1, TMSB15B, COX7A1, CHGA, SAT2, DYSF, APOB, LIPF, NFIA, SLC35G2, SELP, LDOC1, SYNC, CAVIN1, SARAF, CDH2, LAMB2, CCL13, CD53, SFRP4, RERG, NUCB2, HSPB8, S100A9, HS2ST1, RNF14, PRTFDC1, GIMAP4, TCIM, IL1B, TAOK1, FABP4, RBP7, CSGALNACT2, PAFAH1B1, GLRB, PDE1A, SACM1L, POLR3F, ATP1A2, SERPING1, ABI3, PDGFC, CAV2, TSPYL1, CCDC97, ADH1A, PRICKLE2, NAMPT, C1QB, SPON1, PSMA3, TLK1, FNBP1, AEBP1, SLC9A9, MEOX1, ZFP36L1, UBE3B, TCEAL8, GOLT1B, USP38, CORO1C, GIMAP7, KCNMB1, BRK1, OLFML3, CHP1, SERPINB5, COL15A1, COPS4, MBNL2, TXNIP, SPIRE1, DOCK10, LAPTM4A, BEND6, VSIG1, CLEC1A, PTGER2, HNRNPA1, SKIC3, SLC30A9, HSD17B6, RAB25, MTTP, APOA1, BEX4, GLT8D2, COXFA4L3, YES1, EMP1, ADGRL2, LYVE1, PXDN, TNFSF10, PNMA3, PHF23, FYTTD1, FAM13B, ITPR1, RPL37A, RAC2, FBXO32, UQCRC2, TYROBP, GET1, IQGAP1, VIM, RASGRP2, LRCH2, SLC24A3, TNFRSF13B, MRTFB, SPATA13, SLC22A17, MMRN1, POLR2J3, SPOCK2, TMEM47, LCP1, IFI44, ZNF626, OLFML1, TRAPPC2B, PIP5K1B, ADH4, CDX2, PEBP1, ASCL2, CCNC, BRI3BP, B2M, ACTG2, DSE, DYNC1I1, SERPINF1, TMEM245, NRXN2, CPA3, JAML, MAF, INMT, UGT2A3, SSBP2, RHOJ, ACTR6, ARHGEF6, GEM, SIGLEC10, ZBTB20, SMG8, PCDH20, LGI2, ITLN1, DEFB1, TMED2, LIFR, CXCL9, SEC24A, TP53INP1, SAMSN1, IL10RA, SST, KLF12, PKD2, CNN3, PCMTD1, MRPS21, FGL2, PENK, NTS, RGS2, SELE, TSPAN33, MTMR6, SLCO2A1, CCNG1, PHLDB2, CALHM2, CBLN2, DES, TMEM37, TBX2, ALDH1L2, CRTAC1, TFPI2, GNAI1, P2RY13, PAPLN, MARCHF2, VCAN, HOOK1, NACAD, EML1, YAP1, PTP4A1, AKAP12, FCGBP, TCEAL7, COL4A6, FTH1, PHYH, CD14, IRF4, RSRP1, C6orf58, LIMCH1, CCN3, APOD, TOPBP1, CD37, GAS1, CTSK, MED1, SYDE1, ALDH1A3, NHP2, TCN2, SYT11, TMEM135, NIPSNAP3A, THBS4, ZNF302, GAL3ST4, SOX21, C14orf132, DNAAF9, UROD, BHLHE22, CLTC, CCDC91, PRDM1, EAF1, ATP6V0E1, SLAIN1, DYNC2H1, SH3BGRL, ANTXR1, CLEC14A, HNRNPH3, CD93, CAV1, PPP1R16B, COL6A3, PRSS23, CLIP4, CD163, PTPRA, BEX1, RBP5, GPX7, DYNC1H1, RGS1, VPS35L, WIPF1, SP4, TRIP13, NCKAP1L, PDGFRB, DENND5A, RPL3, ARHGAP9, MLLT11, GNG2, MAN2A1, ADHFE1, SDCBP, SYT13, CLDN3, ZNF791, PIGH, BNIP3, SCG2, CD209, VCAM1, ERRFI1, JAM2, APOBEC3G, ADAMTS1, CIRBP, DKK1, IFI27L2, JAM3, RGS5, GJA1, BMP6, PDE4B, C1QTNF7, EPB41L3, SUB1, TXNDC9, AGTR1, PLIN4, AP1S2, GNG10

Column: 12920_2023_Article_1515.nxml--LMAGs_expression
Caption: six genes of risk-score. Chi square analysis in the prognostic evaluation of biomarkers (Table **1**)  Chi square analysis in the prognostic evaluation of biomarkersNADH4HighLowAKR1B1CYP4A11NEU2SMPD3ST6GALNAC3
Genes (6): ADH4, ST6GALNAC3, AKR1B1, SMPD3, CYP4A11, NEU2

Column: 12920_2023_1515_MOESM3_ESM.xlsx-Sheet1-Supplementa_Table_S2_univariate_Cox_regression_analysis
Caption: 24**3**  Additional file 3: Univariate Cox regression analysis
Genes (243): ENPP6, ACADL, PNLIP, PAFAH2, FUT5, MGLL, LIPG, ACSL5, UGCG, ST6GALNAC3, HADH, CDS1, GCDH, CPT1C, FUT3, ADH1A, CERK, PLA2G2C, ASAH1, ADH6, B3GALT1, CDS2, ST8SIA1, PAFAH1B2, ECI1, PCYT2, ENPP7, DGKA, ACOT1, ACER2, FUT4, HSD17B12, B4GALT1, HADHB, CPT1B, ST3GAL2, FADS1, LYPLA1, GNPAT, PLA2G2D, FUT2, SMPD4, NAGA, A4GALT, PLPP2, B3GALT5, LCAT, FUT1, B4GALT6, ST3GAL3, SMPD2, PLA2G2E, ALDH2, PNLIPRP1, NEU4, PLA2G2F, GPD2, ADPRM, LPCAT1, JMJD7-PLA2G4B, ADH1B, ACOT7, CEL, AGPAT3, PLD2, GALC, DGAT1, ADH1C, NEU3, ST3GAL4, LPL, PLA2G4B, ACADSB, ASAH2, ADH4, ACSL6, ST3GAL5, B4GALNT1, PEMT, B4GALT2, ACAA2, PTDSS1, B3GALT2, DGKH, MBOAT2, ACOX1, GLYCTK, PHOSPHO1, UGT8, GPD1L, PLA2G6, ENPP2, ACAT2, ECHS1, B3GNT3, PAFAH1B3, CYP4A11, SCD5, LPCAT4, PECR, ELOVL2, B4GAT1, B3GNT5, PLA2G12A, ST8SIA5, AGPS, TECR, GLA, CYP4A22, SCD, PLA2G2A, CHPT1, B3GNT4, ADH7, GPD1, AWAT2, ACAT1, GPAT3, FUT7, HEXB, B4GALT4, ST6GALNAC5, ACER1, DGKI, PLA2G15, SMPD3, GBA1, ADH5, GK, PAFAH1B1, ST6GALNAC6, FADS2, CHAT, GK2, CHKB, GAL3ST1, SMPD1, ACOX3, ECI2, ACADVL, HACD1, PLA2G12B, SLC33A1, PISD, PLA2G1B, MBOAT7, PLA2G4E, SPTLC2, LPCAT3, AKR1A1, B4GALT3, CRLS1, ETNK1, ACAA1, HACD2, CPT2, ALDH7A1, AGPAT4, EHHADH, LPCAT2, ACOT4, HADHA, PLPP3, B3GNT2, GPAT2, DGKD, ACADS, BAAT, ACSL3, SGPP1, B3GALNT1, PLA2G5, ALDH3A2, LIPF, CHKA, HEXA, DGKB, ACHE, GPAM, LPGAT1, DGAT2, SPHK1, ST3GAL1, PLA2G10, DEGS1, LYPLA2, NEU2, NEU1, PNPLA3, FUT6, ACSL1, CPT1A, B3GALT4, DEGS2, DGKE, GLB1, DGKZ, GCNT2, ETNK2, SPHK2, ACOT2, DGKQ, ABO, ACSL4, PCYT1A, PLA2G3, CDIPT, MBOAT1, PLA2G7, AGPAT2, AKR1B1, ACER3, PLD1, ALDH1B1, PGS1, DGKG, PLPP1, AGK, FUT9, LIPC, ST3GAL6, GPAT4, SPTLC1, KDSR, ACADM, ST6GALNAC4, ARSA, PLA2G4A, GBGT1, SGMS2, SGPL1, PCYT1B, ALDH9A1, LCLAT1, SGMS1, ELOVL5, PNLIPRP2, SGPP2, TKFC, ELOVL6, PTDSS2, YOD1, AGPAT1
